Paper: PMC6331025
Source: Rummagene, which extracts columns of genes from supplementary tables. Genes are given as human symbols even where the study used another organism, and not in the table's order.

Column: oncotarget-09-37534-s002.xlsx-MSI-H-Supplementary_Table_1_Potential_cancer-driving_mutation_list_of_all_seven_MSI-H_cases
Caption: Figure 2, we searched for cancer-driving mutations in seven MSI-H and 11 MSI-L/MSS cases (**Supplementary Tables 1**)
Genes (71): ESR1 MAPK8 CDH11 PTPRD NTRK1 BCL10 FANCF MLLT10 NPM1 FLT4 MMP2 ACVR2A TAF1L IL21R KEAP1 TSHR IKBKE STK11 TNK2 MARK1 NSD1 TSC2 PKHD1 RUNX1 MBD1 AR FN1 RNF213 BRAF HSP90AA1 ALK NOTCH2 MTOR EGFR LTF PIK3R2 PIK3CG TET2 ARID1A AKAP9 NCOA1 KMT2D EPHB6 TET1 LRP1B TRRAP RECQL4 COL1A1 EP300 MARK4 FAS PIK3CD BCL9 NUMA1 FOXP4 NFKB1 HIF1A TRIP11 ABL2 PIK3CB ARID2 MAGI1 ADGRA2 DCC CDK12 AKT1 PIK3C2B CTNNB1 FGFR3 NOTCH1 PML

Column: oncotarget-09-37534-s002.xlsx-MSI-H-Unnamed_4
Caption: Figure 2, we searched for cancer-driving mutations in seven MSI-H and 11 MSI-L/MSS cases (**Supplementary Tables 1**)
Genes (66): ERBB3 IDH2 NIN PRKAR1A IGF2R TFE3 DAXX PTCH1 KDM5C MCL1 FANCA GNAS PIK3CD NUMA1 CDH11 NSD1 FN1 IRF4 ITGB3 TRIP11 KAT6B HLF SYNE1 BLNK JAK3 SAMD9 CSF1R PIK3C2B LRP1B PSIP1 MSH6 NUP98 ADAMTS20 PMS2 ATRX CREBBP CIC RNF2 SGK1 PARP1 NF1 SRC PML FBXW7 MTOR NOTCH4 SBDS FH ERBB2 DST PKHD1 CSMD3 PIK3CA RALGDS GUCY1A2 HCAR1 APC TET2 GRM8 FLT3 TCF3 TSHR CTNNB1 POT1 IRS2 WAS

Column: oncotarget-09-37534-s002.xlsx-MSI-H-Unnamed_8
Caption: Figure 2, we searched for cancer-driving mutations in seven MSI-H and 11 MSI-L/MSS cases (**Supplementary Tables 1**)
Genes (74): G6PD BTK FLT3 KMT2C FAS ITGA9 RAD50 FBXW7 CDH1 MAGI1 MUTYH RARA DST TAL1 RAF1 TGFBR2 PRKDC CSMD3 RNF213 ERBB4 ZNF521 PAX3 CDKN2C CYP2D6 CDH2 BRD3 MYH9 SMARCA4 CDH11 XPC PIK3C2B BLM ATRX SEPTIN9 PKHD1 NOTCH1 KAT6B DPYD PTPRT EPHB6 JUN PBX1 COL1A1 CARD11 ADGRL3 ALK ARID2 CDK12 NOTCH2 KDM6A AMER1 EGFR PSIP1 ERCC5 MTRR IL6ST PDE4DIP MSH6 PML ABL2 ING4 PIK3R1 ARID1A PARP1 BRAF USP9X SYNE1 FOXO1 SOX11 TAF1L PBRM1 DNMT3A BIRC3 ATR

Column: oncotarget-09-37534-s002.xlsx-MSI-H-Unnamed_12
Caption: Figure 2, we searched for cancer-driving mutations in seven MSI-H and 11 MSI-L/MSS cases (**Supplementary Tables 1**)
Genes (64): PRDM1 BRD3 LCK NSD1 MLH1 ITGB2 EPHB6 STK11 KMT2C PIK3CA CSMD3 ERCC4 LPP KRAS TRIM33 GRM8 KMT2A DDIT3 SMARCA4 ATR MAP2K1 MYH11 ITGA9 APC PTPRT TRRAP TSC1 IGF2R DICER1 MBD1 PMS1 NUP214 AXL AFF3 GNAS ARID1A TOP1 PBRM1 IL7R RNF213 FOXP1 NCOA1 EGFR FBXW7 IL6ST CIC ADGRL3 MN1 EP300 IKBKB IL21R LAMP1 SOX11 SOX2 EPHA3 MAML2 SYNE1 SEPTIN9 ACVR2A CDH20 FGFR4 PER1 NOTCH1 RALGDS

Column: oncotarget-09-37534-s002.xlsx-MSI-H-Unnamed_16
Caption: Figure 2, we searched for cancer-driving mutations in seven MSI-H and 11 MSI-L/MSS cases (**Supplementary Tables 1**)
Genes (41): MLH1 NUMA1 AR SOX11 FBXW7 TET1 RB1 PTEN PRKDC CSMD3 DAXX LTK TCF12 NBN BRAF ACVR2A KEAP1 TCF3 CHEK2 RAF1 KNL1 GNAS ITGA10 EP400 FGFR3 EPHB1 IGF1R KMT2C APC RECQL4 SYNE1 TSC1 CBL AFF3 RUNX1T1 LTF PKHD1 PDE4DIP MYH9 PAX5 TGFBR2

Column: oncotarget-09-37534-s002.xlsx-MSI-H-Unnamed_20
Caption: Figure 2, we searched for cancer-driving mutations in seven MSI-H and 11 MSI-L/MSS cases (**Supplementary Tables 1**)
Genes (49): CDH11 PAX3 KMT2C TGFBR2 IL7R NCOA4 AKT3 SETD2 NUP214 MN1 IGF1R EP300 TRRAP CILK1 PRKDC ATM JAK1 EP400 RALGDS JAK2 ZNF521 PIK3CG ACVR2A MAGI1 ESR1 GNAS ITGA9 KAT6B TSC2 MTOR PAX7 NTRK3 MSH2 KAT6A APC NCOA1 TAF1 TRIM24 MYH9 ITGB2 RNF213 USP9X NFKB2 TPR SYNE1 PTCH1 BCL11A FLT3 EPHB6

Column: oncotarget-09-37534-s002.xlsx-MSI-H-Unnamed_24
Caption: Figure 2, we searched for cancer-driving mutations in seven MSI-H and 11 MSI-L/MSS cases (**Supplementary Tables 1**)
Genes (86): FANCA ATM EPHB4 NTRK1 FLT4 RUNX1 FLT1 KMT2C DNMT3A PAX7 SYK JAK3 KDM6A NFKB2 PMS1 AR NF1 PTPRD SMARCA4 CREBBP PTCH1 SOX2 NF2 TSC2 MSH6 CARD11 TCF7L2 TAF1L TET2 BAP1 CYP2C19 EPHB6 PLCG1 SYNE1 TSC1 ATR ARID1A THBS1 BCL11B RARA NLRP1 BCL11A USP9X TGFBR2 MLLT10 TFE3 MYH9 STK36 MARK1 TRRAP PKHD1 APC STK11 CDK12 RET EP400 PDGFB PIK3CG PRKDC IRS2 ITGB2 ABL1 NOTCH2 FANCG TAF1 PLEKHG5 PARP1 GUCY1A2 AKAP9 RNF213 TNK2 ERCC5 AXL DST SF3B1 AKT1 NIN NBN MYH11 MYCL MAP2K2 ROS1 SMARCB1 UBR5 MBD1 NOTCH1

Column: oncotarget-09-37534-s003.xlsx-MSI-L_MSS-Supplementary_Table_2_Potential_cancer-driving_mutation_list_of_11_MSI-L_MSS_cases
Caption: Using the variant-filtering method (Supplementary Figure **2**)
Genes (13): SMAD4 MAP2K4 PLCG1 ABL2 BRIP1 ESR1 TP53 CSMD3 SOX11 BRAF BCR PDGFRB SAMD9

Column: oncotarget-09-37534-s003.xlsx-MSI-L_MSS-Unnamed_8
Caption: Using the variant-filtering method (Supplementary Figure **2**)
Genes (9): NSD1 NUP98 SMAD4 IGF2 CILK1 EPHB1 APC KRAS KMT2A

Column: oncotarget-09-37534-s003.xlsx-MSI-L_MSS-Unnamed_12
Caption: Using the variant-filtering method (Supplementary Figure **2**)
Genes (7): BRAF FN1 MMP2 TP53 TAL1 WT1 APC

Column: oncotarget-09-37534-s003.xlsx-MSI-L_MSS-Unnamed_16
Caption: Using the variant-filtering method (Supplementary Figure **2**)
Genes (6): AURKC GNAS ERG ADGRA2 APC JAK3

Column: oncotarget-09-37534-s003.xlsx-MSI-L_MSS-Unnamed_20
Caption: Using the variant-filtering method (Supplementary Figure **2**)
Genes (16): USP9X TSC2 EP300 KDM6A FLT1 FAS IL21R ERBB4 APC EGFR PIK3CA TET1 NSD1 TP53 IGF2R BLM

Column: oncotarget-09-37534-s003.xlsx-MSI-L_MSS-Unnamed_24
Caption: Using the variant-filtering method (Supplementary Figure **2**)
Genes (7): TP53 DNMT3A NTRK3 BCL11A KRAS NOTCH1 PAX7

Column: oncotarget-09-37534-s003.xlsx-MSI-L_MSS-Unnamed_28
Caption: Using the variant-filtering method (Supplementary Figure **2**)
Genes (13): ATM AXL ACVR2A KAT6B TCF7L2 MET HSP90AA1 FBXW7 BCL6 CDK8 KRAS PTGS2 APC

Column: oncotarget-09-37534-s003.xlsx-MSI-L_MSS-Unnamed_32
Caption: Using the variant-filtering method (Supplementary Figure **2**)
Genes (9): CSMD3 APC MAPK1 USP9X TP53 PAK3 DPYD SYNE1 KRAS

Column: oncotarget-09-37534-s003.xlsx-MSI-L_MSS-Unnamed_36
Caption: Using the variant-filtering method (Supplementary Figure **2**)
Genes (11): APC FLT1 TAF1 KDR NCOA1 CIC FBXW7 IKBKB AMER1 KRAS SMAD2

Column: oncotarget-09-37534-s003.xlsx-MSI-L_MSS-Unnamed_40
Caption: Using the variant-filtering method (Supplementary Figure **2**)
Genes (8): IGF2R APC TP53 ERBB2 MYCL PTPRD CSMD3 IRS2
